Paper: PMC11534154
Source: Rummagene, which extracts columns of genes from supplementary tables. Genes are given as human symbols even where the study used another organism, and not in the table's order.

Column: Supplemental_Table_S2.xlsx-annotated_hotspot-Unnamed_4
Genes (130): ABCC3 AHR AQP3 AR ARF6 ARHGEF2 ARPC2 ASCL2 ATP1B1 BAIAP2L1 BCL3 BHLHE40 CASZ1 CBLC CCDC174 CEBPB COMTD1 COQ10A CPD CREB3L1 CSNK1A1 CYP1B1 DARS1 EEF1A1 EEIG1 EHF ELF3 EPHX1 ERBB3 ESR1 ETV5 ETV6 F3 FUT8 FXYD3 FZD5 GAB2 GATA3 GATA6 GDF15 GDI2 GRHL2 GSE1 GSR HERC1 HES1 HNRNPR HSPG2 IHH INO80D IRF2BP2 ITGA6 JUP KLF3 KLF5 LAMB3 LMNA LTBP3 MAT2A MDM2 MECOM MEF2D MISP3 MITF MYC MYO18A NARS2 NECTIN2 NECTIN4 NEDD4L NET1 NFKBIA NHSL3 NIBAN2 NR2F6 NUDT18 P2RY2 PAX9 POU5F1B PPM1D PPP1R15B PRR13 PTPN14 RABL6 RCOR1 RELB RHOT1 RNF181 RNF19A RNF217 RNF38 RPLP0 RUNX1 SDC1 SFR1 SH2D6 SH3BP1 SIRT4 SLC12A2 SLC25A44 SLC25A45 SLC40A1 SLC9A4 SNX29 SOX10 SOX2 SPNS2 SRSF1 STK40 SYT7 TESC TM4SF1 TMED10 TMEM123 TNFSF10 TNS4 TP63 TRPS1 TTYH3 UBE2J2 VEGFA VWA1 ZBTB42 ZBTB7B ZC3H7A ZFP36L1 ZFP36L2 ZKSCAN1 ZNF217 ZNF341

Column: Supplemental_Table_S2.xlsx-BRCA_MCF7-Unnamed_3
Genes (486): AAMDC ABHD15 ABHD8 ACAP3 ADAM15 ADNP AGRN AHNAK2 AKR1E2 AKT1 ANKRD13D ANKRD16 ANKRD54 ANO8 AP5B1 APIP APOLD1 APPBP2 ARAP1 ARF6 ARFIP1 ARHGEF17 ARHGEF2 ARID4B ARL2 ARL8B ASB13 ASF1A ASF1B ATAD3A ATF7IP ATG16L2 ATG2A ATP5F1C AURKAIP1 B3GALNT2 BABAM1 BANF1 BATF2 BAZ1A BCAS3 BCAS4 BCL2L1 BHLHE40 BIRC2 BLTP2 BRIP1 C11orf68 C12orf60 C19orf53 C2orf68 CA4 CALML3 CALML5 CALR CAPG CAPN1 CATSPERZ CBR3 CBX3 CCDC170 CCDC57 CCDC85B CCNL2 CDC42BPG CDC42EP2 CDC50A CDC6 CDCA4 CDK12 CDKN1B CEBPB CENPX CEP170B CFL1 CIAO2A CISD3 CKS1B CLCF1 CLTC CNIH2 COA4 COA6 CORO1B COX4I1 CPSF6 CPSF7 CPTP CRABP2 CRIP1 CRIP2 CSF3 CST6 CUEDC1 CYB561A3 CYP1B1 DAP3 DAPK2 DARS1 DCPH1 DDA1 DDB1 DDX39A DEDD DEGS2 DHPS DHRS13 DHX40 DNAAF2 DNAJB1 DNAJC4 DNASE2 DPF2 DPM1 DPM3 DPP3 DRAP1 DVL1 DYNLL2 EAPP ECT2 EDEM1 EEF1A1 EFEMP2 EFNA1 EFNA3 EFNA4 EHBP1L1 EHD1 EIF1 EIF1AD EIF2A EIF3L ELMOD3 EMC8 EPS8 ERP27 ESR1 ETV6 EVL FADS1 FADS2 FAM177A1 FAM89B FARSA FAU FBH1 FBXL20 FCHSD2 FDPS FEN1 FHDC1 FIBP FKBP2 FLOT2 FNDC3B FOXA1 FOXN1 FRMD8 FTH1 GAB2 GADD45GIP1 GATA3 GBA1 GCDH GDI2 GDPD1 GET3 GGCX GGPS1 GINS2 GIPC1 GOSR1 GPR137 GPR87 GPRC5A GRHL2 GRK2 GSE1 GSR GTF2E2 GTPBP3 GYG1 H2AJ HAUS8 HEATR6 HERC1 HES4 HNRNPA2B1 HOOK2 HPS3 IER2 IGFBP4 IL15RA INF2 INTS11 INTS2 INTS4 IRF2BP2 JUNB KAT5 KCMF1 KHDC4 KIN KLC2 KLF1 KLF10 KLF6 KLHDC2 KMT2E KRTCAP2 LAMTOR2 LASP1 LATS1 LDLR LMNA LOC114841035 LRATD2 LRR1 LRRC10B LRRC45 LRTOMT LTAP1 LTBP3 LYL1 MAN2B1 MAP3K11 MAP4K2 MARK2 MAST1 MAT2A MCM6 MDM2 MDM4 MED1 MEN1 MGAT2 MGP MIPOL1 MISP3 MKS1 MLLT6 MOCS3 MRI1 MRPL20 MRPL34 MRPL48 MRPL49 MRPS23 MSI2 MTMR4 MTO1 MUC1 MUS81 MVB12A MXRA8 MYC MYO18A MYO9B NACC1 NARS2 NCALD NCEH1 NDUFC2 NDUFC2-KCTD14 NECTIN4 NEK8 NEMF NET1 NFE2L3 NFIX NFKBIA NR2F6 NUFIP2 NUMA1 OCEL1 OVOL1 P2RY2 P2RY6 PAAF1 PACS1 PARD6B PCGF2 PCNX3 PDHX PEDS1 PEDS1-UBE2V1 PFKFB3 PFN2 PHF12 PIK3C2B PIK3R2 PLD1 PMVK PNN POLA2 POLD4 POLE2 PPM1D PPM1E PPP1CA PPP1R14B PPP1R14C PPP1R15B PPP2CB PPP2R3C PPP2R5B PRDX2 PROCA1 PRORP PRR11 PSMA6 PSMB3 PSMD3 PTPN1 PTPN14 PTPRCAP PTRH2 PUSL1 PYGO2 RAB1B RAB34 RAB6A RAD23A RAD51C RAPGEFL1 RASGRP2 RBM14 RBM14-RBM4 RELA RERG RETSAT RFX1 RHOD RMND1 RNASEH2A RNASEH2C RNF121 RNF13 RNF181 RNF223 RNF43 RNFT1 RPL18A RPL23 RPL23A RPL36AL RPS27L RPS29 RPS6KB1 RRM2B RSF1 RTBDN RUNX1 SAC3D1 SAMD1 SART1 SAXO6 SCYL1 SDF2 SDHAF2 SELENOT SEPTIN4 SERP1 SF1 SF3B2 SH2D6 SHC1 SIPA1 SIVA1 SKA2 SLC17A5 SLC25A21 SLC25A29 SLC25A45 SLC27A1 SLC29A2 SLC35E1 SLC35E3 SLC3A2 SLC50A1 SMG8 SMIM7 SNX1 SNX10 SOS2 SOX13 SPATA2 SPDYC SPTBN2 SRP54 SRSF1 SSH3 STARD10 STIP1 STX10 SUPT4H1 SUPT6H SYCE2 SYT7 SYVN1 TAF3 TAOK1 TARBP1 TASOR2 TBC1D10C TBX2 TBX4 TEDC1 TGOLN2 THRSP THSD8 TIGD3 TIGD4 TKFC TLCD1 TM4SF1 TM4SF4 TM7SF2 TMEM123 TMEM134 TMEM138 TMEM150A TMEM216 TMEM258 TMEM38A TMSB10 TNFSF10 TNPO2 TOMM20 TOP2A TP53I13 TRAF4 TRIM37 TRIM46 TRIR TRMT1 TRPS1 TSC22D2 TSPOAP1 TTC6 TUBD1 UBAP2L UBE2J2 UBE2Q1 UBE2V1 UBQLN4 UCN3 USE1 USHBP1 USP32 USP39 VAMP5 VAMP8 VCPKMT VEGFB VEZF1 VMP1 VPS37C VPS51 WARS1 WBP11 WDR25 WDR83 WDR83OS WIPF2 WWTR1 YIF1A YJU2B YPEL2 YWHAZ YY1 YY1AP1 ZBTB2 ZBTB42 ZBTB7B ZC3H7A ZFP36L1 ZFP36L2 ZNF341 ZNF563 ZNF564 ZNF706 ZNHIT2 ZNRD2 ZSWIM4

Column: Supplemental_Table_S2.xlsx-BRCA_ZR751-Unnamed_3
Genes (389): ABHD15 ABHD8 ABTB2 ACAP3 ACTL10 ADAM15 ADNP ADSS1 AHNAK2 AKT1 ANKLE1 ANKRD16 ANO8 APIP APOLD1 APPBP2 ARAP1 ARF6 ARHGDIA ARHGDIB ARHGEF17 ARHGEF2 ARID4B ARL5C ARL8B ASB13 ASH1L ATG16L2 ATP5F1C ATP5MJ AURKAIP1 AUTS2 B3GALNT2 B3GALT6 BABAM1 BANF1 BAZ1A BHLHE40 BIRC2 BLTP2 BST2 C12orf60 C19orf53 C19orf67 C2orf68 CALML3 CALML5 CALR CAPG CAPN1 CBX3 CCDC170 CCDC85C CCT2 CD44 CDC42BPG CDC42EP2 CDC6 CDK12 CDKN1B CEBPB CENPF CENPX CFL1 CIAO2A CISD3 CKS1B CLTC COA6 CPSF7 CPTP CRIP1 CRIP2 CSF3 CUEDC1 CYP1B1 DAP3 DAPK2 DARS1 DCPH1 DCXR DDA1 DDX39A DEGS2 DHRS13 DHX40 DNAAF2 DNAJB1 DNASE2 DPF2 DPM3 DVL1 DYNLL2 E2F1 ECT2 EDEM1 EEF1A1 EFNA1 EFNA3 EFNA4 EHBP1L1 EHD1 EHF EIF1AD ELF5 ELMOD3 ERP27 ESR1 ETV6 EVL F11R FAM89B FARSA FASN FAU FBH1 FBXL20 FDPS FEN1 FHDC1 FLAD1 FLOT2 FOXA1 FRMD8 GAB2 GADD45GIP1 GATA3 GCDH GDI2 GDPD1 GET3 GGCX GGPS1 GINS2 GPS1 GRHL2 GSE1 GSR GTF2E2 GTPBP3 GYG1 H2AJ HAUS8 HEATR6 HERC1 HES4 HHIPL1 HNRNPA2B1 HOOK2 HOXA10 HOXA3 HOXA5 HOXA6 HOXA7 HOXA9 IER2 INF2 INTS11 IRF2BP2 JUNB KAT5 KCTD3 KHDC4 KIAA0513 KIN KLF1 KLF10 KLHDC2 KRT15 KRT19 KRTCAP2 LAMTOR2 LASP1 LENEP LITAF LMNA LRATD2 LRR1 LRRC45 LTBP3 LYL1 MAFG MAN2B1 MAP3K11 MAP3K21 MAST1 MAT2A MDM2 MDM4 MED1 MEX3A MGP MIPOL1 MISP3 MLLT6 MRI1 MRPL34 MRPL49 MRPS23 MTMR4 MTO1 MTX1 MUC1 MUS81 MVB12A MXRA8 MYC MYO18A MYO9B NACC1 NARS2 NCEH1 NDUFC2 NDUFC2-KCTD14 NECAB3 NECTIN4 NEK8 NEMF NET1 NFE2L3 NFIX NFKBIA NR2F6 NUFIP2 NUP107 OCEL1 OVOL1 P2RY2 P2RY6 P4HB PARD6B PCGF2 PCNX3 PDHX PEDS1 PEDS1-UBE2V1 PGLS PHF12 PIK3C2B PLD1 PLXDC1 PMVK POLA2 PPM1D PPP1R15B PPP2CB PPP2R3C PRDX2 PROCA1 PRORP PRR11 PSMA6 PSMB3 PSMD3 PTPN1 PTPN14 PTRH2 PUSL1 PXMP4 PYCR2 PYGO2 RAB34 RAC3 RAD23A RAP1B RAPGEFL1 RELA RERG RETSAT RFNG RMND1 RNASEH2A RNF13 RNF181 RNF43 RNFT1 RPL18A RPL23A RPS29 RPS6KB1 RRM2B RSL1D1 RTBDN RUNX1 RUSC1 RXFP4 S100A14 S100A16 SAC3D1 SAMD11 SCAMP3 SCYL1 SDF4 SDHAF2 SEMA4A SETMAR SH2D6 SHC1 SIPA1 SIVA1 SKA2 SLC13A2 SLC25A21 SLC25A29 SLC25A45 SLC27A1 SLC35E3 SLC50A1 SMG8 SMIM7 SMYD2 SNX1 SNX10 SOS2 SRP9 SRSF1 STARD10 STX10 SUMF1 SUPT4H1 SYCE2 SYT7 SYVN1 TAOK1 TARBP1 TAS1R3 TASOR2 TEDC1 TGOLN2 THBS3 THRSP THSD8 TIGD3 TLCD1 TM4SF1 TM4SF4 TM7SF2 TMEM123 TMEM150A TMEM258 TMEM278 TMEM38A TNFSF10 TNPO2 TOMM20 TOP2A TP53I13 TRAF4 TRIM37 TRIM46 TRIR TRMT1 TRPS1 TTC6 TUBD1 UBE2J2 UBE2V1 UBQLN4 UBXN8 UCN3 UFC1 USE1 USHBP1 USP32 USP39 VAMP5 VAMP8 VCPKMT VEZF1 VMP1 VWA1 WBP11 WDR83 WDR83OS WIPF2 WWTR1 YJU2B YPEL2 YWHAZ YY1 YY1AP1 ZBTB42 ZBTB7B ZC3H7A ZFP36L1 ZFP36L2 ZNF341 ZNF706 ZNRD2

Column: Supplemental_Table_S2.xlsx-PRAD_LNCaP-Unnamed_3
Genes (9): AR FASTKD2 FOXA1 INO80D MDH1B MIPOL1 PAX9 SLC25A21 TTC6

Column: Supplemental_Table_S2.xlsx-PRAD_VCaP-Unnamed_3
Genes (7): AR FOXA1 INO80D MIPOL1 PAX9 SLC25A21 TTC6

Column: Supplemental_Table_S2.xlsx-SKCM_M14-Unnamed_3
Genes (31): ANKRD54 ARL6IP5 C22orf23 CDC42EP1 CSNK1E DDX17 DMC1 EIF3L EOGT GCAT GGA1 GTPBP1 H1-0 JOSD1 LGALS1 MAFF MICALL1 MITF MYC NOL12 PDXP PLA2G6 POLR2F SH3BP1 SOX10 SUN2 TMEM184B TMF1 TOMM22 TRIOBP UBA3

Column: Supplemental_Table_S2.xlsx-SqCC_BICR16-Unnamed_3
Genes (45): ABCC1 ACTG1 AHR ALYREF ANAPC11 ANO1 ARHGDIA ATP11B B3GNT5 BCL6 C11orf68 CCDC137 CCND1 CEP20 CFL1 CLDN1 CLTC DRAP1 EHBP1L1 FAM89B FOSL1 HEATR6 IRF6 KLF5 LAMB3 LTBP3 MAFG MAP3K11 MCRIP1 MRPL12 MUS81 OXLD1 P4HB PCNX3 PPP6R3 PTRH2 RNF217 RPS6KB1 SLC25A10 SOX2 TP63 TPD52L1 TUBD1 VMP1 ZNRD2

Column: Supplemental_Table_S2.xlsx-SqCC_BICR31-Unnamed_3
Genes (58): ABCC1 ACTG1 ALYREF ANAPC11 ANO1 ARHGDIA ATP11B B3GNT5 BCL6 C11orf68 CCDC137 CCND1 CD46 CEP20 CFL1 CLDN1 CLTC CTTN DRAP1 EHBP1L1 FAM89B FGF19 FGF3 FOSL1 IRF6 KCNK7 KLF5 LAMB3 LTBP3 LTO1 MAFG MAP3K11 MCRIP1 MRPL12 MUS81 MYEOV OXLD1 P4HB PCNX3 PLXNA2 PPFIA1 PPM1D PTRH2 PYCR1 RELA RNF217 RNF43 RPS6KB1 SCYL1 SIRT7 SLC25A10 SLC25A45 SOX2 TP63 TRIM37 TUBD1 VMP1 ZNRD2

Column: Supplemental_Table_S2.xlsx-STAD_AGS-Unnamed_3
Genes (593): ABCA2 ABCC3 ABCD3 ABTB2 ACAP3 ACLY ACSF2 ADAM15 ADAR ADGRE5 ADIPOR1 ADNP AGPAT2 AGRN AHR AJM1 AK1 AKAP8 AKR1C4 AMBRA1 ANKMY2 ANKRD13B ANKRD40 ANKRD40CL ANKRD52 ANKRD9 AP4M1 AP5B1 APIP APOC1 APOE AQP3 ARFGAP2 ARHGAP1 ARHGEF2 ARID4B ARL2 ARL8A ARMC7 ARPC2 ARRB2 ASCL2 ASF1B ASH1L ASXL1 ATAD5 ATG13 ATG2A ATP1B1 ATP5PD ATP8B1 B3GALNT2 B4GALT1 BAIAP2L1 BBLN BCAM BCAS1 BCL2L1 BCL3 BIRC2 BIRC3 BLOC1S1 BLZF1 BMP1 BORA BRAT1 BRI3 BRME1 BSDC1 BTG2 BUD31 BZW2 C11orf21 C19orf53 C1orf116 C2orf68 C4BPB C8G CALML5 CALR CAMKK1 CAPG CAPN1 CAPRIN1 CASC3 CASZ1 CAT CBLC CC2D1A CCDC174 CCT3 CD46 CD59 CD63 CD81 CDC42 CDC42BPB CDC42BPG CDC42EP1 CDC42EP2 CDC42EP4 CDHR5 CDK9 CDR2L CEACAM16 CEBPB CFL1 CHRM4 CKS1B CLASRP CLCF1 CLIC3 CLTC CNP CNPY4 COA4 COMMD7 COMTD1 COQ10A COQ5 CORO1B COX6A1 CPD CPTP CRABP2 CREB3L1 CRY2 CS CSF3 CSNK1A1 CSRP1 CTSD CYSRT1 DCAF15 DDX39A DGKZ DHX58 DMKN DNAJB1 DNASE2 DNMT3B DPF2 DPM2 DUSP8 DVL1 DYNLL1 EDF1 EEIG1 EFNA1 EFNA3 EFNA4 EHBP1L1 EHF EIF1 EIF2S2 EIF4A2 ELF3 ELMOD3 EME1 ENO3 ENTPD2 EPHX1 EPN3 ERBB3 ERCC1 ESCO1 ETV5 F3 FAM89B FAU FBXO24 FBXW5 FDPS FDXR FKBP10 FKBP2 FLVCR2 FOS FOSL1 FRMD8 FUT8 FXYD3 FZD5 GATA6 GBA1 GDF15 GDI2 GEMIN7 GGA1 GGA3 GGCX GGPS1 GIPC1 GIT1 GLMP GOLGA2 GOSR1 GPATCH4 GPR137 GPRC5C GPX2 GRAMD1A GSTO1 GTPBP2 GULP1 HARBI1 HDAC1 HDGF HEATR6 HES1 HID1 HNRNPR HSP90AB1 HSPG2 ID1 IDH1 IER2 IHH IKBKE IL15RA INAVA INTS11 IPO9 IQCN IQGAP3 IRF2BP1 IRF2BP2 ISG20L2 ITGA6 JPT1 JUNB JUND JUP KAT5 KCNE3 KCNN4 KCTD2 KHDC4 KLC3 KLF3 KLF5 KLF6 KLHL10 KLHL11 KLHL26 KRT15 KRT16 KRT17 KRT19 KRT31 KRT33B KRT34 KRT37 KRT38 KRTAP17-1 KRTAP29-1 KRTAP4-1 KRTAP4-2 KRTAP4-3 KRTCAP2 LAD1 LAMTOR2 LARGE2 LCN12 LFNG LIPT2 LMNA LMNTD2 LOC114841035 LRATD2 LRCH4 LRMDA LRRC3C LRSAM1 LSM4 LSR LTBP3 MAD2L1BP MADD MAN1B1 MAP3K11 MAP3K12 MAPKAPK2 MARK3 MARK4 MAT2A MAX MBLAC1 MCM7 MDK MECOM MEF2D METTL25B MEX3A MIF4GD MISP3 MPV17L2 MRI1 MRPL14 MRPL24 MRPL27 MRPL49 MRPL58 MRPS18A MRPS7 MSL1 MTOR MTX1 MUC1 MUS81 MYBBP1A MYMX MZT1 NABP2 NACC1 NACC2 NAIF1 NARS1 NAT10 NAXE NDOR1 NECTIN2 NEDD4L NEK9 NES NET1 NFIX NFX1 NHSL3 NIBAN2 NKIRAS2 NME1 NME1-NME2 NME2 NME7 NOL4L NOTCH1 NPDC1 NSRP1 NT5C3B NUDT18 NUP85 ODAD4 ORMDL2 ORMDL3 OVOL1 P3H4 PA2G4 PAAF1 PARD6B PAXX PCNX3 PDAP1 PDHX PDLIM2 PEDS1 PEDS1-UBE2V1 PEX16 PFDN4 PFKFB2 PFN1 PGM2L1 PHF12 PHF21A PHLDA2 PHLDA3 PHPT1 PIK3R2 PIP5KL1 PKDCC PKN1 PLAGL2 PLEKHH3 PODNL1 POFUT1 POLA2 POLH POLR1G POLR2L POU5F1B PPP1R13L PPP1R14B PPP1R1B PPP1R26 PPP1R37 PPP1R9B PRKACA PRR11 PRR13 PSMD3 PTGES2 PTGES3 PTP4A2 PTPRCAP PTRH2 PUSL1 QPCTL QRSL1 RAB25 RAB5C RABGEF1 RABL6 RAD23A RAD9A RAP1GAP RARA RARG RASSF7 RBBP4 RCOR1 RDH5 RELA RELB RETSAT REX1BD RFX1 RHOT1 RNASEH2C RNF114 RNF167 RNF181 RNF19A RNF19B RNF208 RNF224 RNF38 RNF41 RNF43 RNFT2 RNPEP ROCK1 RPL12 RPL41 RPLP0 RPS6KA4 RPS6KB1 RSAD1 RSPH9 RTN4IP1 RXFP4 S100PBP SAMD1 SAPCD2 SARNP SART1 SBDS SCT SDC1 SEC16A SFR1 SH2D6 SH3BP1 SHC1 SIRT4 SKA2 SLC12A2 SLC16A5 SLC25A11 SLC25A25 SLC25A44 SLC25A45 SLC29A1 SLC29A2 SLC2A8 SLC35C1 SLC40A1 SLC44A3 SLC50A1 SLC67A1 SLC67A2 SLC9A4 SMARCC2 SMARCE1 SMG5 SMG9 SMIM5 SNRPD2 SNX13 SNX15 SNX29 SP1 SPAG7 SPAG9 SPATA2 SPATA20 SPNS2 SPRING1 SPRYD4 SRSF9 SSBP4 STARD3 STK40 STX10 STXBP1 SUMO2 SUZ12 SWI5 SYNC SYT8 SYVN1 TAF6 TALDO1 TARBP1 TARBP2 TARDBP TASOR2 TBC1D1 TBCCD1 TBCE TESC TGOLN2 THBS3 TIGD3 TIMELESS TIMM17A TINAGL1 TLR6 TM7SF2 TM9SF4 TMBIM1 TMED10 TMEM123 TMEM134 TMEM141 TMEM182 TMEM203 TMEM63B TMEM79 TMEM9 TNS4 TOB1 TOMM20 TOMM40 TOR2A TRAF2 TRIB1 TRIM46 TRIR TRMT1 TSACC TSHZ2 TSLIG1 TSPAN32 TSPAN4 TSSC4 TTC32 TTYH3 TUBD1 TYW1 UBE2Q1 UBE2V1 UBQLN4 USF2 USP39 USP48 VAMP5 VASP VEGFA VMP1 VPS51 VWA1 WIPF2 WSB2 XPO5 YAP1 YARS1 YJU2B YOD1 YPEL2 YWHAZ ZBTB7B ZC3H10 ZFAND2B ZFP36L1 ZFP36L2 ZFP64 ZKSCAN1 ZKSCAN5 ZNF112 ZNF217 ZNF224 ZNF3 ZNF394 ZNF408 ZNF503 ZNF789 ZNF79 ZNF792 ZNF839 ZNHIT2 ZNRD2 ZSCAN21 ZSWIM4
